Paper: PMC4437449
Source: Rummagene, which extracts columns of genes from supplementary tables. Genes are given as human symbols even where the study used another organism, and not in the table's order.

Column: 13073_2015_162_MOESM1_ESM.pdf-3-S1PR4
Genes (31): GIMAP4, IFNAR2, CPVL, ICAM2, NT5E, ADA2, IFFO1, TRIB3, TRAF3IP3, VCAM1, HLA-DPA1, JAML, GIMAP5, CD40LG, RGS18, SUSD3, C1S, GIMAP6, GBP3, MFAP4, CD74, KCNK10, APOH, GMFG, CCDC102A, GIMAP7, LUM, SLAMF1, SSTR2, BTN3A1, SLAMF7

Column: 13073_2015_162_MOESM1_ESM.pdf-5-Gene_name
Genes (9): KCNK10, DUOXA2, DUOX2, CHI3L1, GAPDH, SERPINB3, PCK1, DST, MMP12

Column: 13073_2015_162_MOESM1_ESM.pdf-6-Unnamed_0
Genes (5): DUOXA2, DUOX2, CHI3L1, MMP12, PCK1

Column: 13073_2015_162_MOESM1_ESM.pdf-10-Unnamed_5
Genes (6): NLRP7, LSP1, GATD3, SLC22A5, GPR18, GPR65

Column: 13073_2015_162_MOESM1_ESM.pdf-11-Unnamed_2
Genes (6): POMC, DGKD, CD40, TSPAN33, TAGAP, CCL11
